Paper: PMC10562414 (part 1 of 3)
Gene lists read by software from the paper's tables and supplementary files (Rummagene). Names were converted to human gene symbols, whatever the organism studied; row order is not kept.

Column: 41467_2023_41893_MOESM8_ESM.xlsx-5min-Genes
Caption: Supplementary Data 4
Genes (1879): CNN2 LMAN1 LASP1 MAP4K4 CCDC6 ZC3HC1 NDUFV2 PDIA4 RBM12 FOXK2 UGP2 SFTPD DDB1 TLE4 ABCC4 PSMD1 GSK3B MYBBP1A NOP58 GOLGB1 NAA30 SP100 RPL17 DCP1A SAMHD1 COG4 LARP4B SAMD1 IRS2 RPL21 MARCKSL1 DPYSL2 RPL5 TUBB FH MSI2 EXOC4 ANKS1A SCRIB DHODH MRPL3 TOMM6 U2AF2 GANAB FHL1 ARHGAP35 HADH EIF1 VIRMA GMPS RPL4 DHX29 POLD2 NUDT3 DPYSL3 GPKOW EXOC7 HSPD1 NCOR2 NCOR1 STK33 FXR1 BAZ2A TRAF2 GCDH PARVA SLC1A5 RBM17 MARS1 BCL9 EIF3G CLIC4 RRAGC H2BC5 HPRT1 ZNF598 ERBIN PCNT SARS2 DCTN1 NPM3 SPINDOC TRAFD1 COPS7A TOR1AIP2 CS IQGAP1 RFC2 PPIL1 ARFGAP1 TOR1AIP1 HDAC7 CCDC22 FNBP4 PPAT LRPPRC PRP4K NELFE MDC1 PRPSAP2 C2CD5 ATIC DNAJC19 PPP1R2 WDR26 IPO5 DDX23 AHCTF1 BCL10 PRPS1L1 NUFIP2 ACO1 QDPR ARMC10 DCPS WAC ARCN1 PAFAH1B2 UQCRC2 NEDD4L CHCHD3 TBC1D4 HNRNPR SHROOM2 SART1 MOB1B UGDH ZNF579 POGZ RB1CC1 SRSF9 NKRF ANXA1 RBX1 GPRC5C NUP50 MCM3AP MARK2 G3BP2 WDR20 NES CCT5 MAP2K3 PSMC1 CENPA MAP7D1 EDC3 MYO18A DAP PRDX3 KIF5B TP53BP1 PDZD8 MATR3 SPR TM9SF3 RPS23 NCAPD2 OTUD7B CCT6A GPSM1 CAND1 SH3KBP1 EZR TKT TAF15 CD2AP PDLIM1 PLAA MMUT BAIAP2L1 MCM4 ERCC6L EIF3J HK1 TLK2 VDAC1 ARIH2 SNRPD2 PSMA2 EPS8L2 RBM39 PDLIM5 CCT2 CHCHD6 TTC28 PRKAG1 RPS15 PTMA ANLN XRCC1 PRIM2 SF1 PRPF19 SCAF4 UNC45A EEF1D VPS35 POTEF OXCT1 KIF18B ZMYND8 NDUFS1 OVCA2 RIF1 SLC35H1 CD276 NUDCD3 PAWR FLYWCH2 RPTOR IARS1 DNAJC7 CASC3 MRPL49 CNDP2 FNBP1 PRDX4 RPL24 PCMT1 GLRX5 GFPT1 RSRC2 ACTB SLC25A5 SLC25A13 H1-5 AHSG PPIF CTTN VCL KMT2C C8orf33 ZC3H13 EIF2AK2 MAPT PACSIN2 SCAMP2 PRRC2B SDE2 FUS TRMT1L USP10 RNF40 TMEM164 SRSF3 HSD17B4 PSMC2 PKP4 CENPB CAMSAP2 EMSY NME1 TSC2 STK11IP UBQLN1 PYGB GINS1 PPM1G BORCS6 ILF3 HSF1 PPP6R3 PABPC1 ARFIP1 SRSF10 SMC5 PRKAR1A FAHD2A PSD3 RALY DUSP10 RPS6KA1 NDUFV1 PDS5B PRKRA RAPH1 OXSR1 AFF4 COPB1 PPFIA1 CHTF18 SQSTM1 LSR POLE4 TLN1 PTMS SEPTIN7 ADAR CPSF6 CC2D1A SCML2 RPS13 MRE11 SYNE2 PRKD2 YWHAB RAB10 STRAP PHKA2 TUBA1C CLNS1A LTA4H EWSR1 NUP54 ALCAM PARD3 DMAP1 RBPMS CDCA5 MSL1 CDC5L HSPB1 DCAF10 HIBADH ACO2 STK26 PPP4R3A TERF2IP MOV10 GTF3C5 RPL6 TUBA8 CALR EIF4EBP2 CLTC JUN GPN3 BOD1L1 TPP2 PRKCB RPL3 TNS3 XRN2 PFKM CDK13 SEC23B SYNJ2BP CEP131 SMARCA2 MED1 TRIP10 TRA2B CLASP1 PPP1R12A TIMM17B COPS4 ASPSCR1 METAP1 TOM1L1 OTUD5 SUGT1 FCHO2 HSP90B1 RPL18 C19orf25 SLC18B1 PSIP1 RAE1 OSBPL3 REPS1 EPN2 CHMP4B DDOST RBM25 DIDO1 GAPVD1 GDI2 MED14 PPP1R7 RAB4A KCTD12 WDR44 G3BP1 PCBP3 DYNLL1 EIF3A SIN3A ME2 TUBB3 MKRN2 H1-2 APPL1 ABCF1 TPI1 ACAT1 DEK SRRT SF3B4 USP8 UTRN FDXR NBN NAB2 TIMM9 RPS6KA2 SPTAN1 TSC22D4 COL5A2 SFXN3 PGRMC2 MRTFB NFXL1 MTX2 AIMP1 PNISR CBFB NPTN ZC3H11A EPB41L3 RO60 HMGCS1 NSFL1C CHAF1B MACROH2A1 KRT9 PPME1 TFRC HTATSF1 RBM28 PRKD1 PDHX AP2B1 DIAPH1 TASOR GPAT3 RNH1 PGM2L1 ZDHHC18 TMA16 ATXN2L CYB5B SLC25A6 PRKAR2A CUL3 PLEKHA5 DNTTIP2 PTPN2 PSMD13 MAPK1IP1L ARHGEF11 RGPD4 GBF1 COPS3 NIBAN2 PRR12 PGD EPS15 SYNJ2 DFFA COMMD9 CCT7 STK24 SVIL DNAJC13 CDK11B TRIM28 IRF2BPL SRSF6 SBNO1 MAP3K2 PPAN PLRG1 SRP19 NSUN2 ATF7IP CCDC86 DDAH2 POLA2 PCF11 TUBGCP2 SEPTIN2 EIF4G1 MPRIP CBR1 DYNC1H1 ADGRL2 GTF2F1 STRN NELFA PPP1R8 ERP29 CKAP5 RBM10 ACADVL AGFG1 RTN3 NONO RPS28 SRRM1 PFKP DDX1 NKTR PTBP1 RRM2 YTHDC1 EIF5A EPB41 HIBCH NPM1 KRR1 DPP9 JPT2 MRGBP KRT18 UBXN7 TJP1 RBM23 NDRG1 CPEB4 PATL1 CCDC85C PSMD2 PCM1 IRF2BP2 BACC1 AGTRAP XPO6 HNRNPH2 SLC6A15 CALU TXNDC5 MECP2 SNX2 BACH2 CD2BP2 ENO3 TTC9C DDX3X RASAL1 ATP2A2 SENP3 RMDN3 GTF3C2 P4HB ATP2A3 RBM33 ASH2L SNAPIN ZC3H18 USP42 DHX9 OGFR FBL MAST2 TMEM126A DAXX CCNL1 NAMPT SMARCE1 STOM PYGO2 SRP72 ZNF592 SPAG9 TAGLN2 ZNF687 HSPA2 IMPDH2 EAF1 ZFP91 REPIN1 TBC1D5 OTUB1 ARHGEF7 BAIAP2 PDAP1 DACT1 PELP1 SAFB2 RPL28 CCNY CPT2 PRKAB1 AKAP5 RPLP2 AASDHPPT CFL2 SCPEP1 CIAO2B STIM1 NOLC1 CYB5R3 FARP1 DSP SND1 POLR2D ANKRD17 TRAPPC12 CCDC8 GATAD2B FGD1 ILF2 CIRBP RANBP2 AHCY GTF3C1 UTP14A ASRGL1 ABI2 CTBP2 MIF EBAG9 ZC3HAV1 PKMYT1 SAMD4B POM121C CSTF2 GAPDH AKAP1 DHCR7 LMNA HSPA1L YARS2 MCM6 NUP43 NUDT21 SNAP23 SLC38A1 SASH1 CYB5A SDCBP FXR2 TOMM70 FLAD1 SLTM TCP1 MAP4 FUBP1 AKAP12 YBX1 PI4KB EIF2A AKT1S1 LCOR ATXN2 MRPL53 SIRT1 SF3B1 DDX21 POP1 MON1B PGAM1 TMEM245 SRSF4 MLST8 ABCE1 C11orf96 GEMIN5 PDPK1 PCNA DPF2 RHOC MAP3K7 KLC4 SSRP1 GPRASP2 C1QBP CAPN2 ZBTB48 PKLR PHIP PDE5A NIFK PSMD3 ACSL3 ATF3 SLC25A22 EIF2S1 SMC4 RC3H1 FBXO4 ATE1 FAM120A CCNK ARPP19 CENPT NELFB EEF1A2 ARHGAP17 EPB41L2 MSH6 THRAP3 YWHAQ INCENP RALBP1 USP47 NDRG2 PCCB YWHAE APRT QSER1 EFHD2 TCOF1 RPL7 SNCA CARM1 JPT1 LRWD1 IGF2BP1 VPS50 VIM GNPDA1 ZNF185 EHMT1 ZNF638 ASAP1 CLUH RAB11FIP1 RBM15 SNRPA USP24 TACC2 TOPORS PDCD4 SEC61B CDC123 CHORDC1 CEP55 CTNNB1 PHGDH TFB1M NUP107 SPEN CYRIB KPNA2 SH3BP4 SYK ARL3 SPTBN1 ACIN1 MYCBP2 NUP153 ACTG1 EIF3F PSMB2 CELF6 PPHLN1 EXOSC1 ARFGEF1 CNOT2 H2AC21 NAP1L1 METTL16 MAP1S WBP11 RALGAPA1 CHAF1A BICD2 HAUS6 LIMA1 EIF4G2 SYNCRIP YEATS2 RAD23B BDH2 ACTR3 COQ8A NFATC2IP NAA15 MDH2 SPECC1L CD44 EPN1 USP5 TLE3 TJAP1 PPA1 SEPTIN9 HMGA1 MYO5B H1-10 TTC33 ECHS1 PA2G4 SRM MIA3 LARP4 PDXDC1 ALKBH5 EXOSC3 CWF19L1 UBR4 DBNL DLG1 LDLRAP1 COIL UBAC1 SHMT1 COPG2 SFN EDC4 CDV3 SCFD1 DKC1 SRP54 KRT15 BCR RPS6 ATP5F1A CHERP PCBP1 UBQLN2 NUP210 ITSN1 PITPNA TARS1 ATP6V0A1 HNRNPA1L3 MCTS1 RBM26 EMD PPT1 KLC2 HSPA4 UPF1 SARNP TBL1XR1 HCFC1 LRRFIP1 RELCH MYH4 PRKACA PLPP6 CEP43 CAPZB PHF3 OSBP HDLBP NUP62 RB1 CLIC1 HDAC1 HEXIM2 PFN1 CALD1 TCEA1 CAPRIN1 CTPS1 HDGFL2 UTP20 PRRC2A CLINT1 ARFGEF2 LYPLA2 YKT6 ALG3 SSH3 CTSC TRIM25 RNF114 PPP1R12C NECAP2 GNB1 MCRIP1 NUP214 EXOSC2 EI24 RCN1 RPL29 CAMSAP1 BRIX1 POLD1 PHRF1 USP15 APOC3 MEPCE ANXA7 GTF2F2 TOP1 CCAR2 TUBB4A VIPAS39 CNOT12 SYMPK CCT8 GPATCH8 UTP18 MYLK TAF6L AMOTL1 RPA3 SHISA2 ALDH5A1 ARPC1A UBA2 RBM12B TARBP2 ALDH7A1 HAGH EMC3 WASHC5 SLK METTL3 PABIR1 MPST HYOU1 LDHB FKBP4 RPSA SNRPD3 SAAL1 EEF2 PPP1R15A WDR43 MRPL12 FAM169A PC WDR1 PGK1 LEMD3 RPAP3 PPP1R14B PRKCI ANK3 SNU13 PABPC1L2B PHB1 MRPL14 HOOK3 EIF4B MED30 NMT1 SMG1 NAA10 CKB SUPT5H ANK2 PYGL SEC13 QARS1 LMNB2 HNRNPH1 HS1BP3 NUMB MAT2A DDX50 FUBP3 MTCL1 LIMD1 ARHGAP1 PBRM1 SRFBP1 MALT1 CSTB H2AJ EPPK1 MAVS PML TOP2A CDK2 DENR CHD8 CUL2 FSCN1 SPECC1 UMPS TAF12 SF3B2 SAFB WDR74 GLE1 SEC16A CDKN2A ENO1 PABIR2 KPNA3 EIF3H FIP1L1 GIGYF1 ABI1 UBB SLC35B2 MACF1 SRCAP RDX SNRNP40 TAGLN3 PAK4 YIPF6 RBM7 SEC24B RALGPS2 DBN1 GINS3 HMGB1 PPP4C TTC7B TLN2 ANXA2 PBDC1 PCIF1 EIF4ENIF1 PRPS1 SUPT16H UBAP2L JPH1 FAF2 MYL6 RPL30 PXN IFT25 EIF3I UBA3 PLS3 MTMR12 PPP1R35 PEBP1 ETFA SUMO1 RACGAP1 PITHD1 STK10 SRC FKBP15 HSPA8 TMED10 ANXA11 PPIA LSM14A H3C13 PEX14 BPTF ANKRD26 TBC1D9B CTNNA1 CNBP GARS1 KLC3 TP53 SMARCA5 GPHN PHLDB1 SLC7A6 INF2 RANGAP1 ZNF318 GART HNRNPA2B1 ARFGAP2 HSP90AB1 HSPA1A GSPT1 ACOX1 FKBP5 ACADSB SERBP1 RPLP0 ZFR RRP1B COBLL1 PRMT3 PPP1R9A EFTUD2 TCF20 RPS3A ATP1A3 MTX3 SUDS3 ETF1 TRAPPC4 LAMTOR5 SLC25A32 SHMT2 ALDH18A1 PKM GTF3C4 ARHGEF2 PITPNB PPA2 IPO7 ALDOB EIF6 NCAM1 GSE1 SACM1L ANP32E PPP4R2 ZC3H4 KAT7 SLC25A11 TRMT1 PRMT5 SMARCA4 LUZP1 STOML2 PCNP ECPAS MAP1B NF1 LARP7 PNPLA6 POTEJ TUBB6 ACTN1 SZRD1 NUP205 PPP1R10 RNF123 NOP2 HNRNPUL1 EIF2B4 BRD2 SKIC8 HNRNPL RAB14 PRDX1 CLASP2 SMARCC1 CHAMP1 TOM1 SSBP2 SUCLG1 GSK3A LDHA HUWE1 GAK WAPL PRKDC AK2 RAB35 TTYH3 GIGYF2 ZNF384 HECTD1 FLOT1 SRPRB CLPB FLCN PSMD12 TARDBP IKBKG UBE2J1 POLD3 CFL1 RNF20 GORASP2 PANK2 KIF2A PSMC3 TUBB8B RPS7 C2CD2L PPIL4 TUBB8 GID8 SRP14 KMT2D GATAD2A CIAO3 DDX39A UCHL1 POTEI LIG3 PARD6B INPP5F BASP1 CETN2 PACSIN3 SCAF8 BUD13 MAN1A1 KTN1 EIF3E AIP SF3B6 GFER RBM14 NME2 PHF2 DCTN4 MYEF2 TOMM22 TALDO1 HARS2 DPM1 EIF4G3 AK1 SORD ISOC2 RPRD1B SRRM2 SUPV3L1 CSE1L HABP4 EMG1 TBC1D22A SRPK1 RBMX LIG1 ZNF768 EPS8 TWF2 AIFM1 SURF6 H3-7 TM9SF4 CRTC3 HSPA5 CDC42EP1 CYC1 MAGED2 CPNE3 ITPRID2 PTTG1 MTF2 DNAJC2 H3-3B UBFD1 MKI67 MTDH GPS1 TBC1D15 HSP90AA1 MRPS31 CAVIN2 HDGF NCAPH2 SUFU SACK1H HMGB3 RARS1 WIZ NFIB SMC3 ALDOA USO1 TGM2 PRDX6 PGM3 FASN TTC1 RAC1 TFE3 RPS17 SORBS3 ZNF428 NCK1 HDHD5 TK1 HSPA6 APIP COPB2 XPO5 DDX17 CIZ1 AATF STIM2 MAP2 PRPF8 POLRMT FSD1 AFDN TRAP1 COPG1 SRSF2 SNTB2 YAP1 ESYT2 KRT8 ALDOC RPS27A STUB1 H2AC25 SF3B3 ETFB HELZ GTF3C3 MCM2 PSMD4 FLNB RRS1 SMARCC2 CKAP4 RPA1 TAB1 BAG3 CAD CAV1 AUH HNRNPA1 DHX15 ARMCX3 HSPA9 ERGIC1 EML4 CDC23 BCLAF1 NANS ACTR1A ACOT7 EPS15L1 CCDC97 CGN CCDC124 RABEP1 ARF3 TOMM34 TBC1D24 SDF2L1 PSMB4 ARMC1 PARN KMT2A HNRNPF PI4KA TBCB CDKN2AIP NAP1L4 PPP2R5D NCOA5 DCTPP1 PSMD14 UFD1 MYH10 SLC4A1AP FOXK1 SLAIN2 UBE2O SETDB1 PCBP2 PI4K2A PUM1 TXLNA AMPD2 TMED9 NUP188 PLEC ZBTB21 DTD1 GIT1 NT5DC3 IRS1 CDK1 ZKSCAN1 TPX2 ADNP ZNRD2 RRBP1 PGM1 UBE2L3 EIF3CL TMEM65 TTLL12 WDR5 LMAN2 SUCLA2 MOGS PAPSS1 CABLES2 CLTCL1 PAICS PAK1 RER1 MCCC2 ARMCX4 NUP35 RAN PRPF38B MICOS13 PRKCSH ACTBL2 BTF3 NDUFA10 CDH2 PARK7 CCDC9 HNRNPUL2 PRRC2C NEK1 RPLP1 TRIM3 ZFYVE16 KANK1 ENSA KIFAP3 FLNA CTTNBP2NL TMEM201 DDX5 RAB13 TNIK RNF214 RPL37A EIF3B H1-4 DYNC1LI1 ARID1A PKN1 PUM2 PDIA3 RAB11FIP5 GSTP1 ERCC5 TJP2 COASY TRMT5 HMGXB4 PDLIM4 CLASRP TRIO PDIA6 CAT MNAT1 HTRA2 SEC23A KIF13B ENAH WRNIP1 SLC25A3 UFL1 RBM15B SIPA1 MRPS25 GNB4 ELAVL1 AKR7A2 TPM2 IGF2BP2 SETX EPHX1 RPRD2 SBDS HSPE1 CASP7 BCKDHA SNW1 RPS20 ANXA5 MBD1 TBC1D10B PPIG H2AX TMEM163 GRN WDR11 GRSF1 SEC31A PLIN3 PEA15 BRAT1 SRSF7 MINK1 EEF1G POLA1 DLD EIF2AK4 UBA1 RNASET2 PGM2 PKP3 KHSRP CCT4 ARHGAP21 SSR3 IPO9 MT1X DSTN RFC1 KRAS DCUN1D5 STRN3 ENO2 MYH9 PPP2R1A IRF2BP1 SEC63 IGF2BP3 LRBA DYRK1A ADD1 SMC1A CLIP1 RPL12 ZPR1 PRDX2 ATRX BNIP2 STAM IARS2 MLF2 EGLN1 MGST2 ITPR2 VAPB LARP1 CDC16 TMPO PDCD5 MTHFD1 SEPHS1 SRSF1 KRT1 UBXN1 STK39 RRAS2 DCPH1 CAST CTDSPL2 RECQL RAB1B SULT1A3 CCT3 LMO7 YWHAZ RRP8 COPA TRIP12 TXNRD3 TOE1 PSMA5 NPLOC4 ACADM CNP NHSL3 RPL3L MSH3 SDHB VCP SIK3 RAVER1 DNAJB11 MYO9B PARG EIF2S2 FLNC GSTO1 TSLIG3A NUCKS1 PAXX ELF1 PFAS ACSS2 STIP1 RBBP6 GCLC SLC35E1 URI1 STRIP1 THOC2 HNRNPC MICALL1 TMCO1 AAR2 RPS3 FAM53C CSNK2A1 INTS5 PALLD CRK SKIC2 APEH BCAS3 PSMB3 PKP2 PTBP3 ACAD11 CARHSP1 NKAP HIC2 CAVIN1 DPYSL5 SLC16A1 DDX6 ZMYM2 HECW2 ATP1A1 PGAM5 CEP170 UBE3A GOLGA4 IWS1 BZW1 PTDSS2 SF3A3 DLST IMMT RSL1D1 PGRMC1 RSF1 PLCG1 TEX10 DOCK7 TM7SF2 SGPP1 MIEF1 SART3 EEF1A1 BBX WDR7 BRAP RCC1 TRA2A EEF1B2 PDE12 C2CD4C POLR2A PCYT1B KYAT3 AARS1 ILKAP CDK5 CSDE1 PALM RPS6KA3 HMOX2 SCCPDH METTL2B SNRNP70 NIPBL AKAP13 CAPZA1 SBF1 LMNB1 CAPZA2 GNS XPO7 CAMSAP3 BAG6 RAB12 MIDEAS HMGB2 ARAF CDK12 PTPN1 PNN CRTC2 BLTP3A PABPC4 NRBP1 OSBPL11 MOV10L1 CREBBP LIMCH1 BCL7C CPSF1 GPALPP1 ATXN7L3B SMG9 NAGK SCARF2 BAD MTFR1L WTAP JUP UBXN4 TUBB4B DDX46 DDX39B STMN1 HIRIP3 TUBA4A SCAF1 DPH7 MAU2 YRDC CNOT3 CLPX UBE2C JADE3 DNM1L CENPV MAP2K2 BRD4 MVB12A PTGES3 FUNDC2 TPT1 MTMR3 SRPRA FANCD2 PSMA4 UNG PTCD1 CUTA RPL13 HNRNPDL ZZEF1 IPO4 NDE1 ANXA6 DYNLRB2 VDAC2 NUCLEOLIN CAPN1 CAP1 ATXN10 MTA1 NRDC SMS WDR77 RLF RUVBL1 DNM2 WASHC2A SFPQ KIF1A RABL6 EP300 TPR HACD3 KRT10 KPNB1 MON2 RTN4 SH2D4A SLC7A5 PDCD10 AHNAK IDH3B EIF4A1 SSB MTREX UTP15 HSPH1 PTGR1 KHDRBS1 HADHB PSMD10 RPS8 RNF213 CUL4A RFX1 SPAG1 NUP98 PKN2 SKIC3 CANX VPS26B GFPT2 EP400 TERF2 EEA1 KANK2 DDX51 SNRNP200 ATP6V1B2 ANKRD13D MCMBP ICE1 ZRANB2 CDK16 TFPT C9orf78 OAT ESYT1 ATG4B RBM3 EPRS1 ITPR3 MT2A SEC22B HADHA IGF2R NUP93 CSNK2B MYL12B SNTB1 TSLIG2 CYFIP1 MARCKS DHRS4 ZCCHC8 APC TRRAP SYNRG EIF5B STAU1 ZMYM4 ATP5F1B XRCC6 RPS5 ACLY ADD3 DENND4C OLA1 DDB2 KRT19 NHERF1 ADSL ACAT2 MDH1 SMPD4 AGRN STX5 HNRNPK NSMCE3 MTA2 NASP BAZ1A MSH2 BPNT2 SWAP70 RBM4 MAPRE3 CSRP1 MACROH2A2 HYPK CTNND1 ACTG2 NSL1 ZC3H14 RNPEP TPD52L2 SNRPB2 NUP160 MRPS30 YTHDC2 HSD17B10 H1-3 GPI ARHGDIA EIF2B5 HNRNPU HNRNPM CDC27 CYFIP2 FEN1 ANP32A NSDHL HINT1 CRYBG1 MARF1 AAK1 DCTN2 SNIP1 ADD2 CAPNS1 ULK1 TXN SLU7 SCAF11 YBX3 ATG16L1 TMX1 MCM7 AGPS PARP1 RIC1 AP3B1 HMGA2 SOD1 MIEN1 KANSL1 BRI3BP ZNF609 SON CTSA PIN1 CEP170B STRN4 GPN1 AGGF1 ZMYM3 PDS5A VRK1 EIF4EBP1 GLUD1 USP9X PDHA1 CHD4 COPE SRSF11 TOMM40 NOP56 PPIP5K2 NUMA1 PAK2 TACC3 ZDHHC5 PHLDB2 PUF60 ABL2 ABLIM1 KTI12 TUBB2A NSD2 WASF2 ZYX

Column: 41467_2023_41893_MOESM8_ESM.xlsx-15min-Genes
Caption: Supplementary Data 4
Genes (1865): PRMT8 CYCS ICE1 QSER1 ATP5F1B PABIR1 HSPA2 MRPL14 EIF4A3 PPIL1 PARD6B GSK3B MOV10L1 ARMCX3 CAPZA2 CAPN2 STOML2 FBXO4 NECAP2 DMAP1 PPT1 CASP7 UCHL1 CCDC9 BOD1L1 RER1 ABCF1 CRYBG1 NUP214 LSM3 EGLN1 CCT2 ATF2 CCDC97 NPM3 PPFIA1 RPS6 MIEN1 ATE1 NEK1 NDUFB4 RPRD1B CNOT12 MKI67 PCBP1 ALDH18A1 ACO2 UTRN PEA15 SCAF11 HNRNPC H2BC5 GPD2 SLC7A5 RBM17 SYNE2 SEC63 TFG NDRG1 MARF1 UBFD1 PDCD5 CALR EEF1A2 RPL13 TRMT61A DPYSL5 CEP55 PPIG PRDX3 MALT1 EPS8L2 WTAP ARL3 CANX MYEF2 RIF1 NCAM1 NCOR1 WDR74 HAUS6 RBM23 PABPC4 SBNO1 MOV10 SUPT16H AGGF1 RRP8 CENPV AASDHPPT CYB5A LIG3 DYRK1A SPECC1 FBL SCCPDH BNIP2 COL5A2 CLPB STRN4 RPL4 OGDH SMC5 ATF7IP FAM120A ARFGEF1 MIA3 ARHGDIA COX5A PTDSS2 GOT1 ZPR1 ANAPC1 SERBP1 FLOT1 NAA30 TRA2A TAF15 NOLC1 EIF4EBP2 GRSF1 TUBA4A NF1 TRRAP SLC16A1 TOMM40 RAB12 RFC3 AMPD2 RPL3L DDX1 PPP1R12C PARN PRKAR2A UBXN1 AGTRAP RBM14 RALBP1 XRN2 GCLC MAP7D1 ITPR3 BZW1 H2AC21 VPS35 KRT10 WASF2 CCT7 CAVIN2 DDX39B HNRNPUL1 ANP32E KRT15 CTDSPL2 COPG2 RPLP1 ARHGAP21 RPS6KA3 RRM2 TTYH3 DYNC1H1 EEF2 IPO4 TBC1D9B CHCHD6 ALCAM EIF3M TKT IMMT ANLN EIF2B4 SNRPD2 ZC3H4 GSPT1 GTF2F1 SEPHS1 MDH2 HNRNPA3 SCAF1 PDLIM1 SLC25A11 CCDC6 SNAP23 CCAR2 LDLRAP1 BICD2 TLK2 PFKP SNRNP70 IRF2BP1 ARMC10 CCNL1 MRGBP ACIN1 PI4KB IARS2 NEK3 DDX46 EIF4G1 CFL1 INCENP POTEJ UBAC1 ATAD2 ALG3 DFFA TBL3 PSMB4 SNTB2 MAU2 ITPRID2 PRPSAP2 ZMYM2 MYH9 XAB2 ZZEF1 HSF1 CCT8 DDX23 SHISA2 HSP90B1 CSE1L ALDH7A1 FYTTD1 KRT9 PATL1 CDK5 NUP43 CARM1 SLK PLEC MCTS1 POLA2 EIF2AK4 FLNA SUCLA2 EMG1 APOC3 ABI1 DCP1A MZT2B NUP205 CDC42EP1 HEBP2 HADHA HNRNPK HK1 HNRNPUL2 CKB YTHDC2 PDS5B HIC2 SCAF4 PSMD13 OTUB1 NUP107 USP10 MEPCE PFN1 PCYT1B RBM7 PKN1 CHCHD3 NME2 RNH1 SLC1A5 PDPK1 EWSR1 ACAD11 ZCCHC8 RBM12B DARS1 KRT8 UBE3A ACP1 PDCD10 RAB14 STMN1 PDCD4 PCIF1 STRN NT5DC3 RIC1 SEC24B ABCC4 TACC3 TRIP12 CDCA5 SASH1 PTCD1 RPS6KA2 TUBB CSDE1 HMGB3 OTUD7B ACSL3 MTF2 MYO18A LPCAT2 TSC2 VIM RAN CTBP2 RSF1 PLAA MYH10 FABP5 NHERF1 TALDO1 AP3M1 UMPS EIF1 DLAT CAMSAP1 DYNLL1 SLC7A6 PGAM1 DDX50 LMNA NSMCE3 KANSL1 MON1B ELOC POLA1 GTF2F2 DHCR7 HECTD1 FLNB DIS3 NANS HDGF PSMC3 NHSL3 DUSP10 PDIA6 LASP1 USP9X HECA ACAT1 ITFG2 PTMA SAFB EIF3E PTGR1 ZNF768 STIP1 ERP29 SNRNP200 EEF1G KYAT3 AKAP1 HINT1 STIM2 ACAT2 MARCKSL1 ATXN2L POTEI SRRM2 WBP11 AAK1 XRCC1 RRM1 YWHAZ PKP4 IFT25 ZDHHC18 PARK7 CDC23 BCAS3 SRPK1 P4HB ERGIC1 ZMYND8 TEX10 H1-10 GINS1 R3HCC1 H1-4 SNU13 CHD8 TUBA1C PARP1 TAF6L TNS3 ARIH2 EHMT1 SEPTIN7 POLR1H EPPK1 CLIP1 PPP6R3 IPO9 DPF2 MYO5B CD44 SRRM1 SRFBP1 KTI12 SENP3 EEF1A1 PPM1G PTBP3 TUBB8 PRMT3 CCT3 YAP1 TERF2 NMT1 PELP1 METTL16 MACROH2A2 COPE SMC4 CCNY CDC16 IRS1 REPS1 WNK1 HMGA2 CCNK EEF1D CDK7 HNRNPL USP8 RPS17 ANKRD13D SIRT1 ATP6V1B2 MARCKS SFPQ KIF13B TXLNA NKAP ACOT7 DTD1 CLASP2 SLC12A7 MAP3K2 RUVBL2 SUCLG1 ARHGAP35 SEC13 BRD3 TOMM34 ARF6 SARNP ZC3H14 RECQL MAP4K4 RBMX TUBB4B VCL GPN3 MRPS30 DHRS4 SSR3 MRPS31 MON2 CALD1 ARPP19 CDKN2AIP POGZ CACYBP PPP2R5D WIZ MAGED2 PRKAR1A TPP2 LSR SSRP1 RAB4A TERF2IP EDC4 PRKDC UBA6 SEPTIN9 EPN2 METTL2B SRSF11 GSK3A BAIAP2 BMS1 MCM2 CD276 NUP85 WASHC5 PRPF19 ANXA4 TM9SF4 CSTB ACO1 MTMR12 KIF11 DAP LMNB2 COPS7A KANK2 PLPBP C2CD2L PHF3 UBE2L3 DPP9 BAZ1B SRSF6 ADD3 PYGM TFPT DYNLRB2 UTP20 MIEF1 STOM SH2D4A CLINT1 EIF3G NBN FOXK2 NCK1 RAB11FIP1 MAPT YIPF6 MYLK TRAF2 KLC3 SRSF9 FARP1 CS SNRPB2 EBAG9 VDAC2 OLA1 ARHGEF2 HTRA2 H3-3B UQCRB UQCRC2 NUP93 JUP AHCY MRE11 DENR EIF3B ZDHHC5 DKC1 HSPA4L PANK2 PTBP1 NASP ACTG2 HSPH1 RNF123 TM9SF3 CCDC85C PDE12 STK33 FGD1 PRPF38B BAD CUTA MAP2 EIF3J KPNA3 DDX6 OXSR1 SLC41A3 NDUFV2 CAMSAP3 NAA15 NUDT21 SBF1 AFDN ERBIN RABL6 DNM2 KRI1 PDXDC1 ARMCX4 CDK1 ETFA TCP1 RASAL1 MOB1B MAP3K7 RPLP0 KLC2 LMAN2 MACF1 NDE1 H1-3 SMC1A SMARCA5 TFE3 ZC3H18 RBM39 HNRNPM RFX1 NDUFV1 SLC25A32 NES MTX2 CRTC2 CPSF1 XPO5 CC2D1A BICRA SEC22B TARDBP PRKD2 PDS5A PKP3 FKBP15 EEF1B2 YTHDC1 SCRIB YARS1 TTC28 YTHDF1 TLN1 GDI2 UGP2 COPG1 GRN HSPB1 ATXN7L3B ZNF592 C12orf57 SNW1 BAG3 MTDH RANGAP1 NAP1L1 PRKCB PSMA2 G3BP2 SF3B1 ACTR1A FLYWCH2 COBLL1 ADPGK PRKACA GATAD2A AGPS ATRX SLC25A6 OTUD5 CHAF1B FOXK1 H2AX H1-5 RALGAPA1 WDR1 SACK1H LAMTOR1 BCLAF1 PSD3 PGM3 BCKDHA PPP4C STK11IP BAIAP2L1 RSL1D1 CPSF6 AK2 PSIP1 TLE4 AAR2 SCAMP2 TRAPPC4 DNAJC13 SPAG1 NDUFS1 NEDD1 CHMP4B NRDC BAZ1A JPT2 USP47 EIF3I RRAS2 ANXA6 KPNA2 ABI2 CTPS1 ARFGAP1 RAB10 SKIC8 COPB1 C2CD5 PPIP5K2 PCNA RPL17 ARFGAP2 TMCO1 RAB1B GID8 ILKAP GAMT TOM1L1 EIF2A PPP1R12A THRAP3 DDAH2 EIF2B5 ENO3 ISOC2 PDAP1 MAT2A MAST2 LDHB NUP153 RFC1 ANXA2 GSR PSMC6 EPS15 BDH2 CSNK2A1 FANCD2 YKT6 CPNE3 PGAM5 OSBP DPYSL3 C11orf96 SMS POLR2A ILF3 SDCBP SMG9 MRTFB FSD1 CNP SHMT1 LYPLA2 NAA10 PDHA1 PRRC2C ARFGEF2 COPS4 SLTM SH3BP4 TPM2 SART1 EIF4G3 NFATC2IP FHL1 FLAD1 FUNDC2 ABLIM1 GPHN EIF3H LDHA TAF12 MTHFS DHODH NPTN STRN3 GSTP1 ZC3HAV1 SRSF1 STUB1 TMA16 BBX FUBP3 RNF20 SF3A1 WAC RCN1 PRKCSH PDHX ASPSCR1 SVIL CLPX MLF2 GOLGA4 SLC25A22 VPS26B JPT1 IKBKG ZNF318 TXNRD3 ATP1A3 CWF19L1 AFF4 CD9 CALU EMC3 GBF1 TM7SF2 PRDX4 MICOS13 FUBP1 MACROH2A1 ZNF185 BCR SYK MSI2 PALM NIPBL SKIC2 CFL2 MED1 PACSIN2 SRSF10 PHIP CHD4 FNBP4 RPS28 ADAR WDR11 CAPNS1 UBAP2L GBE1 NDC1 DACT1 SFTPD UTP15 SF3B3 PPIL4 KMT2A EXOC7 MCRIP1 EML4 NCAPD2 SRSF2 CHTF18 CCT6A ENSA RNASET2 HACD3 RPL24 RPS8 AUH SMARCC1 CDH2 TBC1D24 DBN1 CCNYL1 DHX29 PPP1R3D CCDC86 ZMYM4 PLPP6 ERCC6L CDC5L AKAP13 RPL28 RPRD2 SNIP1 NRBF2 WASHC2A MAPRE3 LRBA GAK IDH3B ADD1 COG2 KCTD12 KIF1A MGST2 TOE1 KIF5B SNRPD3 ITIH2 PNN PBDC1 TCF20 RPL23A PDZD8 ATIC SNAPIN DNTTIP2 BPNT2 TRUB1 CRTC3 DCUN1D5 CLTC PAK1 PGM2L1 ARID1A SHROOM2 DDX5 HIRIP3 NSUN2 NKRF ZRANB2 CYB5B AGFG1 ITPR2 EXOC6 PCF11 TOR1AIP1 RPAP3 USP24 CCDC47 JUN SUCLG2 RPS3A NELFE NPLOC4 DDX51 SNX1 PCBP2 RANBP2 YWHAQ ARHGEF11 NUP160 GEMIN5 AHSG CENPT DBNL ESYT1 CLUH STK10 WAPL TCOF1 FEN1 SURF6 ZKSCAN1 HSP90AB1 TLN2 MIDEAS RNF114 HNRNPA2B1 EP300 NUCLEOLIN TSLIG3A AIFM1 ERCC5 KHDRBS1 STAM BRIX1 NUP50 CKAP4 GFER PRRC2A CDKN2A MAN1A1 SF3B4 PRDX1 FUS SRP54 PCBP3 COG4 DOCK7 WDR20 DSTN CD2AP PYGL NCAPG FAHD2A ARFIP1 EIF4ENIF1 SCAF8 FARSB HDAC7 PTGES3 CEP170 LEMD3 SLC35H1 SNRPA GTF3C1 NSD2 DIDO1 RB1 INPP5F AARS1 EXOSC2 LSM14A SMARCC2 PSMD1 ARPC1A GLE1 GATAD2B KDM1A UQCRC1 SSH3 TMEM164 WDR7 MTA1 TJP2 CNN2 PAXX STRAP UFD1 CARHSP1 PSMD4 SPAG9 PPP4R3A BRAT1 KAT7 EPB41L2 CUL4A SHMT2 CCT4 TJAP1 MARS1 RBM12 SCARF2 ESYT2 KMT2D YARS2 SNTB1 PI4K2A FKBP4 TJP1 UNG HSPA9 PPP1R2 PRKCI PDE5A NDUFA10 COPB2 RPL3 RPN1 CTSC EPRS1 SART3 LIG1 SORD EIF3A HEXIM2 SF3A3 CEP43 MSH3 UNC45A PAK4 UBE2J1 FXR2 DEK RBM4 COPS3 RRS1 FAF2 GTF3C5 NOP2 SYNJ2 RBBP7 BASP1 GNB1 TSC22D4 BTF3 C2CD4C CHAMP1 POLRMT COQ8A TXNDC5 TRAPPC12 TGM2 IWS1 DRG1 ANXA11 CDK4 RPL8 ZNF598 SPR PGK1 PFKM NME1 BACC1 TTC33 RRBP1 VIPAS39 BCL10 CPT2 EFHD2 NAGK HSP90AA1 GMPS GPI SRSF3 SFXN3 LARP7 RPS3 CNBP PHLDB2 RLF TAB1 EEA1 CGN ALDOC HUWE1 AHCTF1 WDR5 HELZ ZNF638 CREBBP SBDS PRPS1L1 NUP210 RAP1A ZC3H13 CSTF2 RFC2 TOPORS MRPL53 CTNND1 ZNF428 CIAO1 PLRG1 ZNRD2 PHLDB1 MTFR1L MYL6 ACAD9 VCP CAP1 HADH AHNAK H1-2 ZMYM3 STK24 PRPS1 DSP MAVS CHERP HARS2 MICALL1 ZC3HC1 EI24 TAGLN3 CAST RPL5 UTP18 QARS1 SNX9 PPP1R14B NFXL1 EPS15L1 RPL12 CYRIB ACTN1 MIF RELCH ZFP91 PSMB3 CABLES2 GPN1 MED30 ATP5F1A MTX3 QDPR NOP56 GIGYF1 PAWR RBM20 CPEB4 DLD RGPD4 NSDHL IRF2BPL AKAP5 KPNB1 POTEF GTF3C2 CIAO2B ZNF609 TK1 RBM28 WDR44 PGRMC2 PKMYT1 UBE3C ENAH SFN EXOSC1 CKAP5 GCDH PCNP GPATCH8 UBQLN2 ENO2 BAG6 ADSL POM121C PDIA3 AKR7A2 PTPN2 SETX EPN1 TNIK MTHFD1 KLC4 KRR1 TBL1XR1 DENND4C HMGB1 PRMT5 MTPN SEC31A HSD17B10 NUP98 NSL1 SPTAN1 DCPH1 STAU1 CDK11B EMC1 HNRNPA1 ACTN4 HYPK GAPVD1 MTOR MPRIP PSMD2 GLUD1 SIK3 HNRNPDL C9orf78 TRAFD1 RNF213 MYO9B ZFR RBM26 GORASP2 MSH6 EIF4A1 C1QBP DAXX PPP1R10 RO60 SKIC3 TIGAR RSRC2 PPIF PHRF1 BUD13 ZNF384 CUL3 POLE4 RAD23B ATXN2 HNRNPH2 NIPSNAP2 CCAR1 AGRN VDAC1 CBR1 EIF5A ARHGEF7 KHSRP CYC1 LACTB2 CCDC22 GPALPP1 AKT1S1 GSE1 ATG16L1 EPS8 IGF2R CAPZA1 RRAGC PHB1 DDX21 FH PDLIM5 PRP4K MCM3AP PSMA4 DDB2 JADE3 NSFL1C PKP2 FLCN TRAP1 HNRNPF MARK2 EIF4H TUBB6 MYH4 CAPN1 SPINDOC TPR TRA2B PLCG1 RABEP1 MYBBP1A CCT5 SUDS3 KIF4A CAPRIN1 SAFB2 AP2B1 PYGO2 ASRGL1 DPH7 SCFD1 ARHGAP17 MAP2K2 TMED9 RPS13 PPP1R9A MAP1S DCTPP1 HSPE1 PHGDH YWHAE TASOR DHX9 ZC3H11A PAFAH1B2 RPL30 GLRX5 HSPA8 SUFU LIMCH1 TOMM70 TP53BP1 CBFB APIP DNAJC2 LMNB1 RMDN3 ANXA5 NUMB GINS3 PUM2 KIF2A PYGB ENO1 TOP2B CAV1 TMX1 LEO1 DCPS EXOC4 CSNK2B SNX2 PNPLA6 STRIP1 ATP1A1 GTF3C3 NAXE PRRC2B HPRT1 GPS1 PPIA CDV3 ACLY TFB1M HAGH ATP6V0A1 KIF18B SLC38A1 SRCAP ADD2 PC WDR77 SSB PLEKHA5 TOP1 LRRFIP2 BRD4 RNPEP EIF2S1 RBPMS RPL37A UFL1 EMD PPAT EXOSC3 USP5 YBX1 NGFR MBD1 PARVA DYNC1LI1 RAB13 PPA2 SCML2 ARAF AMOTL1 EIF2AK2 NUCKS1 MNAT1 TRIP10 SEC61B DCTN4 GNB4 FKBP5 STK39 TLE3 SMG1 DNM1L MDC1 LRRFIP1 PCCB PPHLN1 OSBPL3 MTMR3 PRKAG1 SUPV3L1 VPS50 NPM1 G3BP1 TUBB4A RPLP2 HMGB2 ANK2 XRCC6 AIMP1 SNRNP40 UBR1 MVD SRRT RALGPS2 TMEM65 YRDC STIM1 MVB12A TAGLN2 ME2 RAC1 PDLIM4 DNAJC5 RPS20 NCOA5 TNK1 TMEM201 FNBP1 C19orf25 GFPT2 RTN4 MAP4 NUBP2 BRAP HSPA1A GANAB MCCC2 NCOR2 OSBPL11 ERLIN1 NAMPT SAMHD1 CAD MCMBP UTP14A PAK2 ACTG1 RB1CC1 RPL21 CAND1 PRPF8 RBX1 ATF3 COPA AKAP12 SENP6 SZRD1 TMEM126A SREK1 CCDC8 DLG1 HSD17B4 RBM15 LARP4B PCNT ANKRD26 PHF2 PAICS ACTB SUMO1 NELFB EMC2 HIBCH CEP131 PUF60 TRMT5 CENPA MAP2K3 INF2 RPSA LUZP1 ZBTB21 NELFA FIP1L1 DCTN2 SPTBN1 ATXN10 RDX CLIC4 SRSF4 PPP1R7 TTC9C CAAP1 TSLIG2 ALB CIP2A POLD3 SPECC1L PTTG1 CAVIN1 PKN2 HMGXB4 ABCE1 HOOK3 GTF3C4 IARS1 LMO7 CNOT2 ECSIT TBC1D15 BPTF TBC1D5 SON EPB41 ASH2L SEC16A SAAL1 RPL29 RPL7 CTTN PSMC1 EPB41L3 HIBADH PSMD3 DCTN1 IGF2BP1 SQSTM1 NIBAN2 DLST CLNS1A PALLD HSPA4 UGDH WDR26 WRNIP1 SACM1L TRIM3 SLU7 KTN1 TPI1 PDIA4 SF1 ANKS1A HEXIM1 PGM1 CDK12 PKM NONO TOMM22 USP14 ALDH5A1 MRPS25 KRT18 TPT1 UBA1 UBA2 NOP58 GPAT3 ABL2 TBC1D22A PPA1 MOGS SLC25A5 SMARCA4 EIF3F BCL2L13 SARS2 SAMD1 UBQLN1 MCM4 KMT2C WDR36 PCMT1 CBX1 CRK MSL1 ACTBL2 INTS5 SEPTIN2 RTN3 UBXN7 CAPZB BLTP3A PSMA5 HNRNPA1L3 TXN ILF2 RC3H1 PRDX2 LAMTOR5 FAM53C NT5DC1 CDS2 PHKA2 H3-7 PGM2 BUB3 NUP35 PLS3 ANKRD17 CHAF1A PPAN ALDOA SLC4A1AP YWHAB TP53 EIF3CL ELP1 MTCL1 CSRP1 LARP1 MECP2 BCL7C LARP4 STX5 HECW2 DDX17 PFAS FLNC HSPD1 NUMA1 SOD1 DPYSL2 PPP4R2 RAB11FIP5 GPKOW HDGFL2 CETN2 PEBP1 PSMD10 KRT1 LRWD1 HABP4 CAT USP15 RPS15 TRIO ANK3 PARG MYL12B CENPB HSPA6 NAP1L4 UPF1 ACTL6A RPL18 CDC50A HSPA5 MDH1 EIF4G2 PPP1R8 RPL6 SARS1 DDB1 HMGA1 PSMC2 ELAVL1 SGPP1 CELF6 MT1X EDC3 RCC1 PI4KA HCFC1 DIAPH1 HNRNPAB GAPDH MRPL49 ECI2 USP9Y IGF2BP2 EIF4B CAMSAP2 ARHGAP12 PRKAB1 YEATS2 PXN PPP2R2A TOR1AIP2 TMPO WDR43 TBC1D10B SUPT5H MIOS IQGAP1 GPRC5C PABIR2 LIMA1 CDK16 SRSF7 ANP32A PBRM1 TUBB3 FASN SETDB1 SMPD4 RPTOR ACSS2 HADHB SLC25A3 U2AF2 RPS27A THOC2 PACSIN3 HTATSF1 IGF2BP3 H2AJ RNF214 PITPNB MCM3 HDAC1 ACADSB AATF TBC1D4 MAP1B TTC1 TRIM28 PML HSPA1L NKTR CNDP2 NUDT3 EIF2S2 SSBP2 ZNF687 SPEN GFPT1 HNRNPU FAM169A CLASP1 GIGYF2 ADGRL2 MIPEP TRIM25 MT2A DDX3X CTTNBP2NL TWF2 SND1 CEP170B RAVER1 CTNNB1 TARBP2 SNCA ECHS1 PARD3 NCAPH2 CDC27 VAPB SP100 URI1 MLST8 LRPPRC ANXA1 RRP1B SRC SH3KBP1 NFRKB EIF4EBP1 COASY H3C12 SDHB BRD2 ACADM PRIM2 PKLR JPH1 CYB5R3 OAT RBBP6 TTLL12 SMARCE1 RBM25 GSTO1 SLC35B2 CLASRP ATP2A2 RUVBL1 NUDCD3 MMUT ZYX PPP1R15A HS1BP3 RPA1 POLD2 EAF1 ETF1 H3C13 PNISR SDE2 LTA4H CDK13 POP1 EIF5B BACH2 C8orf33 IPO5 SLC6A15 UBR4 PUM1 YBX3 APRT EZR MCM6 EPHX1 ATP2A3 DCAF10 CASC3 ELF1 MAPK1IP1L ARHGAP1 TUBB2A AIP OGFR TPX2 BCL9 PSMB2 ALKBH5 TCEA1 MYO1C PAPSS1 KIFAP3 NEDD4L DPM1 ACOX1 PSMD11 MTREX RALY HMGCS1 RBM10 XRCC5 SMARCA2 BAZ2A FCHO2 RHOC NUDT1 TOP2A NUFIP2 ZBTB48 STK26 IRF2BP2 SYMPK EIF3L SLAIN2 RPS5 PRKRA PCM1 MCM7 PA2G4 METTL3 IRS2 CHORDC1 MED14 WDR62 CUX1 HYOU1 H2AC25 SIPA1 ASAP1 RPS7 PAAF1 HNRNPH1 TPD52L2 RNF40 PRR12 MATR3 FXR1 PTMS PPP2R1A FSCN1 PABPC1 PRKD1 USP42 UBA3
